Gene lists read by software from the paper's tables and supplementary files (Rummagene). Names were converted to human gene symbols, whatever the organism studied; row order is not kept.

Genes (7): ELOVL6, ESR1, PPARGC1A, TCF7, FGFR1, SIRT1, PPARA
Column: ijms-26-00782.nxml-Table_1-miR-22Target

Paper: PMC11766054
